Source: Rummagene, which extracts columns of genes from supplementary tables. Genes are given as human symbols even where the study used another organism, and not in the table's order.

Genes (20): GRHL2 TGM2 SCEL SH3GL3 CRABP2 TNFSF15 SRP9 CXCL10 TMEFF2 GJB2 CDH12 GATA6 IFI16 PLAUR ENG ESRP1 CALM1 TRIM16 RAD9A MPZL2
Column: JCMM-23-1987.nxml--Gene_symbol
Caption: |logFC| >1 and P‐value <0.05 were used in comparative analysis. A total of 1849, **2**  Top 10 up‐and down‐expressed genes in the xenograft of PC3R vs its controlPLAURCALM1SRP9TMEFF2TGM2CDH12ENGCXCL10SH3GL3CRABP2GATA6TNFSF15IFI16GRHL2RAD9AMPZL2GJB2SCELTRIM16ESRP1

Paper: PMC6378179
